Paper: PMC9544628
Source: Rummagene, which extracts columns of genes from supplementary tables. Genes are given as human symbols even where the study used another organism, and not in the table's order.

Column: TRF-62-1110.nxml--Blood_group
Caption: other populations. Four sub‐phenotypes were predicted in ABO blood groups among this population: O (8**1**)  Comparison of blood group profiles with previously reported prevalence in other populationsTiwin = 457ABORHDLUFYJKDO
Genes (5): BCAM ABO ART4 SLC14A1 RHD

Column: TRF-62-1110-s001.xlsx-Supplementary_Table_1-Unnamed_4
Caption: genes and calculates CNV to profile 36 blood groups and two transcription factors (Table **S1**)  Data S1 Supporting Information  Click here for additional data file
Genes (39): CD44 ICAM4 ABCG2 GBGT1 RHAG CR1 SLC29A1 FUT1 ERMAP CD151 ABO C4B BCAM A4GALT SLC14A1 BSG GATA1 KLF1 RHD ART4 SMIM1 KEL B3GALNT1 C4A RHCE XK AQP3 FUT3 SEMA7A ACKR1 SLC35C1 CD59 GCNT2 ACHE CD55 FUT2 GYPC SLC4A1 AQP1

Column: TRF-62-1110-s001.xlsx-Supplementary_Table_3-Unnamed_3
Caption: genes and calculates CNV to profile 36 blood groups and two transcription factors (Table **S1**)  Data S1 Supporting Information  Click here for additional data file
Genes (7): SLC35C1 KLF1 FUT2 GCNT2 GYPE CD44 SLC4A1

Column: TRF-62-1110-s001.xlsx-Supplementary_Table_4-Unnamed_6
Caption: genes and calculates CNV to profile 36 blood groups and two transcription factors (Table **S1**)  Data S1 Supporting Information  Click here for additional data file
Genes (9): CD44 ABCG2 ABCB6 A4GALT FUT2 SLC4A1 ART4 CR1 KLF1

Column: TRF-62-1110-s001.xlsx-Supplementary_Table_5-Unnamed_3
Caption: genes and calculates CNV to profile 36 blood groups and two transcription factors (Table **S1**)  Data S1 Supporting Information  Click here for additional data file
Genes (18): GYPB RHD SLC35C1 FUT3 A4GALT CR1 KLF1 BCAM SEMA7A BSG GBGT1 ICAM4 ACHE GYPA ABCB6 SLC4A1 ERMAP FUT2

Column: TRF-62-1110-s001.xlsx-Supplementary_Table_6-Unnamed_3
Caption: genes and calculates CNV to profile 36 blood groups and two transcription factors (Table **S1**)  Data S1 Supporting Information  Click here for additional data file
Genes (11): KEL B3GALNT1 RHD FUT2 RHCE GYPB ICAM4 GYPA ABCG2 ACKR1 ABCB6
